Paper: PMC7010303
Source: Rummagene, which extracts columns of genes from supplementary tables. Genes are given as human symbols even where the study used another organism, and not in the table's order.

Column: pone.0228932.s004.docx-0-Gene
Caption: primers. Primer-BLAST tool used for design target-specific primers (https://www.ncbi.nlm.nih.gov/tools/primer-blast/). Primer sequences are available in **S2 Table**  Primer sequences for real-time PCR.(DOCX)  Click here for additional data file
Genes (23): UCP1 DGAT2 ABCG5 DGAT1 PPARGC1A ABCB11 FAS NR1H4 GPBAR1 MT-ND5 ABCG8 ACOX1 CYP7B1 CYP7A1 SIRT1 SCD PPARA HMGCR FGF21 CYP27A1 HMGCS1 LCAT CYP8B1
